Source: Rummagene, which extracts columns of genes from supplementary tables. Genes are given as human symbols even where the study used another organism, and not in the table's order.

Genes (423): ABCC12, ACRV1, ACSBG2, ACTL7A, ACTL7B, ACTL8, ACTL9, ACTRT2, ADAD1, ADAD2, ADAM18, ADAM2, ADAM20, ADAM30, AKAP4, ANHX, ANKRD30BL, ANKRD62, ANKRD7, ANP32D, ASB17, ASZ1, ATXN3L, BARHL2, BEND2, BOD1L2, BOLL, BPIFA3, BRDT, BTBD18, BTG4, C10orf120, C10orf53, C10orf62, C16orf82, C16orf90, C16orf95, C18orf63, C1orf146, C1orf167, C1orf185, C20orf141, C2orf78, C3orf22, C4orf17, C4orf51, C5orf47, C7orf33, C9orf153, C9orf57, CALR3, CATSPER4, CATSPERT, CBLL2, CBY2, CCDC166, CCDC172, CCDC175, CCDC179, CCDC182, CCDC185, CCDC196, CCDC27, CCDC42, CCDC63, CCDC70, CCDC73, CCDC83, CCER1, CCNB3, CCT8L2, CDC20B, CDKL4, CETN1, CFAP92, CFAP97D1, CIMIP4, CIMIP7, CNBD1, CNBD2, COX7B2, CPHXL, CRYGC, CSNK2A2IP, CST8, CST9L, CT45A10, CT47B1, CT55, CTAGE1, CTCFL, CYLC1, CYLC2, DCAF4L2, DCAF8L1, DCAF8L2, DDI1, DDX4, DDX53, DEFB119, DEFB123, DKKL1, DMRTC2, DNAJB8, DNLZ, DPPA2, DRC11L, DYDC1, EBLN1, EFCAB5, EFCAB9, ELOA2, ENO4, EPPIN, EPPIN-WFDC6, EQTN, ERICH6, ERVW-1, ESX1, EXD1, FAM186A, FAM187B, FAM217A, FAM24A, FAM9A, FANCD2OS, FBXO47, FER1L5, FKBP6, FMR1NB, FOXN4, FOXR1, FOXR2, FSCB, FSCN3, FTMT, GAGE12H, GAGE2A, GARIN1B, GARIN3, GARIN6, GDPD4, GJA8, GJE1, GK2, GOLGA6L2, GPR156, GSC2, GSG1, H1-1, H2AC1, H2AC7, H2AP, H2BC1, H3-4, HDGFL1, HMGB4, IL13, IQCF1, IQCF2, IQCF6, IQCM, IRGC, IZUMO2, KASH5, KCNU1, KCNV2, KCTD19, KIF2B, KIF4B, KRTAP20-4, KRTAP5-7, LELP1, LIN28B, LMNTD1, LRIT1, LRRD1, LRTM3, LUZP4, LYPD4, LYZL1, LYZL2, LYZL4, LYZL6, MAGEA1, MAGEA11, MAGEA12, MAGEA4, MAGEA6, MAGEB1, MAGEB10, MAGEB3, MAGEB4, MAGEB6, MAGEC2, MEIG1, MEIOB, MEIOC, MEIOSIN, MGAT4D, MORC1, MROH2B, MS4A5, MYO15A, NAA11, NACA2, NANOS2, NKX2-4, NMS, NPAP1, NUP210L, NUTM1, ODF1, ODF4, OOSP2, OPN5, OR10A2, OR10A4, OR10A5, OR13G1, OR14A2, OR14K1, OR1C1, OR1J1, OR2B3, OR2C3, OR2D2, OR2D3, OR2J2, OR2W1, OR3A1, OR3A2, OR52B6, OR52D1, OR52E4, OR52E5, OR52E8, OR52N2, OR6A2, OR6V1, OR8B4, OR9A2, OTUD6A, PAGE1, PAGE2, PAGE3, PAGE5, PAPOLB, PASD1, PATE3, PATE4, PCDHA9, PDC, PDHA2, PGBDF, PGK2, PKD2L2, PNMA6E, POM121L12, POM121L2, POTEC, POTED, POTEE, POTEF, POU4F2, POU5F2, PPP1R2C, PPP3R2, PPP4R3C, PRAME, PRDM14, PRDM7, PRDM9, PRKACG, PRM3, PRPS1L1, PRR23C, PRR30, PRSS37, PRSS38, PRSS48, PRSS58, PXT1, RAD21L1, RBM46, RBMXL2, RBMXL3, REC114, REDIC1, RFPL4B, RGPD4, RHOXF2, RNF113B, RNF148, RNF151, RNF17, RPA4, RPEL1, RTL9, SAGE1, SAXO1, SCP2D1, SEPTIN12, SEPTIN14, SEPTIN4, SHCBP1L, SIGLECL1, SLC25A2, SLC25A31, SLC25A52, SLCO6A1, SOHLH2, SPACA1, SPACA7, SPANXB1, SPANXC, SPATA16, SPATA19, SPATA22, SPATA31D1, SPATA31D3, SPATA31E1, SPATA31F1, SPATA31F3, SPATS1, SPDYE4, SPEM1, SPEM2, SPEM3, SPINT4, SPMAP1, SPMIP3, SPMIP9, SPO11, SPPL2C, SPZ1, SSU72L6, SSX3, STARD6, STK31, SULT6B1, SUN3, SUN5, SYCP1, TAF1L, TAS1R1, TAS2R13, TAS2R30, TAS2R39, TAS2R46, TAS2R50, TBC1D21, TCP11, TDRD15, TEDDM1, TEKTL1, TENT5D, TERB1, TEX13A, TEX13C, TEX13D, TEX19, TEX35, TEX36, TEX38, TEX44, TEX46, TEX47, TEX48, TEX50, TEX55, TFDP3, TGIF2LX, TLE7, TMCO2, TMCO5A, TMEM202, TMEM225, TMEM247, TMEM270, TMPRSS12, TNP2, TOPAZ1, TPD52L3, TPTE, TPTE2, TRIM42, TRIML1, TRIML2, TRPC5OS, TSBP1, TSGA13, TSPYL6, TTLL8, TUBA3C, TXNDC8, UBE2L5, UBE2U, UBQLN3, USP26, USP29, UTF1, VCX2, VCX3A, VCX3B, WDR87, WFDC11, WFDC3, XAGE5, XKR3, ZC3H11D, ZCCHC13, ZIM2, ZNF534, ZNF560, ZNF648, ZNF716, ZNF729, ZNF99, ZNRF4, ZPBP, ZSCAN5B, ZSWIM2
Column: 12915_2020_826_MOESM12_ESM.xlsx-spermatogonial_SC__SSEA4_KIT--GeneSymbol; 12915_2020_826_MOESM11_ESM.xlsx-spermatogonial_SC__SSEA4_KIT--GeneSymbol

Genes (411): ABCC12, ACRV1, ACSBG2, ACTL7A, ACTL7B, ACTL8, ACTL9, ACTRT2, ADAD1, ADAD2, ADAM18, ADAM2, ADAM20, ADAM29, ADAM30, AKAP4, ANHX, ANKRD30BL, ANKRD62, ANKRD7, ASB17, ASZ1, ATXN3L, BARHL2, BEND2, BOD1L2, BOLL, BPIFA3, BRDT, BTBD18, BTG4, C10orf120, C10orf53, C10orf62, C16orf82, C16orf90, C16orf95, C18orf63, C1orf146, C1orf167, C1orf185, C20orf141, C2orf78, C3orf22, C4orf17, C4orf51, C5orf47, C9orf153, C9orf57, CALR3, CATSPERT, CBLL2, CBY2, CCDC172, CCDC175, CCDC179, CCDC182, CCDC185, CCDC196, CCDC27, CCDC42, CCDC63, CCDC70, CCDC73, CCDC83, CCER1, CCNB3, CCT8L2, CDC20B, CDKL4, CETN1, CFAP92, CFAP97D1, CIMIP4, CNBD1, CNBD2, COX7B2, CRYGC, CSNK2A2IP, CST8, CST9L, CT45A10, CT47B1, CT47C1, CT55, CTAGE1, CTCFL, CYLC1, CYLC2, DCAF4L2, DCAF8L1, DCAF8L2, DDI1, DDX4, DDX53, DEFB119, DEFB123, DKKL1, DMRTC2, DNAJB8, DPPA2, DYDC1, EFCAB5, EFCAB9, EPPIN, EPPIN-WFDC6, EQTN, ERICH6, ERVW-1, ESX1, EXD1, EZHIP, FAM186A, FAM187B, FAM217A, FAM24A, FAM47B, FAM9A, FANCD2OS, FBXO47, FER1L5, FKBP6, FMR1NB, FOXL3, FOXN4, FOXR1, FOXR2, FSCB, FSCN3, FTMT, GAGE1, GAGE12H, GAGE12J, GAGE2A, GARIN1B, GARIN3, GARIN4, GARIN6, GDPD4, GJA8, GJE1, GK2, GPR156, GSG1, H1-1, H2AC1, H2AC7, H2AP, H2BC1, H3-4, HDGFL1, HMGB4, IGBP1C, IL13, IQCF1, IQCF2, IQCF6, IQCM, IRGC, IZUMO2, IZUMO3, KASH5, KCNU1, KCNV2, KCTD19, KIF2B, KIF4B, KRTAP20-4, LELP1, LIN28B, LMNTD1, LOC100288966, LOC101059915, LOC122394732, LRRD1, LRTM3, LUZP4, LYPD4, LYZL1, LYZL2, LYZL4, LYZL6, MAGEA1, MAGEA11, MAGEA12, MAGEA3, MAGEA4, MAGEA6, MAGEB1, MAGEB10, MAGEB3, MAGEB4, MAGEB6, MAGEC2, MBD3L1, MEIG1, MEIOB, MEIOC, MEIOSIN, MGAT4D, MORC1, MROH2B, MS4A5, NAA11, NACA2, NANOS2, NKX2-4, NPAP1, NUP210L, NUTM1, ODF1, ODF4, OOSP2, OPN5, OR10A2, OR10A4, OR13G1, OR14A2, OR14K1, OR1C1, OR1J1, OR2AG1, OR2C3, OR2D2, OR2D3, OR2W1, OR3A2, OR52B6, OR52E4, OR52E5, OR52E8, OR52N2, OR9A2, OTUD6A, P3R3URF, PAGE1, PAGE2, PAGE5, PAPOLB, PASD1, PDC, PDHA2, PGBDF, PGK2, PIWIL3, PKD2L2, PNMA6E, POM121L12, POM121L2, POTEC, POTEE, POTEF, POU4F2, POU5F2, PPP1R2C, PPP3R2, PPP4R3C, PRAME, PRDM14, PRDM7, PRDM9, PRKACG, PRM3, PRPS1L1, PRR23B, PRR23C, PRR30, PRSS37, PRSS38, PRSS48, PRSS55, PRSS58, PXT1, RAD21L1, RBM46, RBMXL2, RBMXL3, REC114, REDIC1, RFPL4B, RGPD4, RHOXF2, RNF113B, RNF148, RNF151, RNF17, RPA4, RTL9, SAGE1, SAXO1, SCP2D1, SEPTIN12, SEPTIN14, SHCBP1L, SIGLECL1, SLC25A2, SLC25A31, SLC25A52, SLCO6A1, SOHLH2, SPACA1, SPACA7, SPANXB1, SPANXC, SPANXD, SPANXN4, SPATA16, SPATA19, SPATA22, SPATA3, SPATA31D1, SPATA31E1, SPATA31F1, SPATA31F3, SPEM1, SPEM2, SPEM3, SPMAP1, SPMIP3, SPMIP9, SPO11, SPPL2C, SPZ1, SSU72L6, SSX2, SSX3, SSX4B, STARD6, STK31, SUN3, SUN5, SYCP1, TAF1L, TAS2R30, TAS2R39, TAS2R46, TAS2R50, TBC1D21, TCP11, TDRD15, TEDDM1, TEKTL1, TENT5D, TERB1, TEX13A, TEX13C, TEX13D, TEX19, TEX35, TEX36, TEX38, TEX44, TEX46, TEX47, TEX48, TEX50, TEX55, TFDP3, TGIF2LX, TLE7, TMCO2, TMCO5A, TMEM202, TMEM225, TMEM247, TMEM270, TMPRSS12, TNP2, TOPAZ1, TPD52L3, TPTE, TPTE2, TRIM42, TRIML1, TRIML2, TRPC5OS, TSBP1, TSGA13, TSPY10, TSPYL6, TUBA3C, TXNDC2, UBE2L5, UBE2U, UBQLN3, USP26, USP29, VCX2, VCX3A, VCX3B, WDR87, WFDC3, XAGE5, XKR3, ZC3H11D, ZCCHC13, ZIM2, ZIM3, ZNF475, ZNF479, ZNF534, ZNF560, ZNF593, ZNF716, ZNF722, ZNF729, ZNF99, ZNRF4, ZPBP, ZSCAN5B, ZSWIM2
Column: 12915_2020_826_MOESM12_ESM.xlsx-spermatogonial_SC__SSEA4-KIT-GeneID; 12915_2020_826_MOESM11_ESM.xlsx-spermatogonial_SC__SSEA4-KIT-GeneID

Genes (404): ABCC12, ACRV1, ACSBG2, ACTL7A, ACTL7B, ACTL8, ACTL9, ACTRT2, ADAD1, ADAD2, ADAM18, ADAM2, ADAM20, ADAM29, ADAM30, AKAP4, ANHX, ANKRD30BL, ANKRD62, ANKRD7, ASB17, ASZ1, ATXN3L, BARHL2, BEND2, BOD1L2, BOLL, BPIFA3, BRDT, BTBD18, BTG4, C10orf120, C10orf53, C10orf62, C16orf82, C16orf90, C16orf95, C18orf63, C1orf146, C1orf167, C1orf185, C20orf141, C2orf78, C3orf22, C4orf17, C4orf51, C5orf47, C9orf153, C9orf57, CALR3, CATSPERT, CBLL2, CBY2, CCDC172, CCDC175, CCDC179, CCDC182, CCDC185, CCDC196, CCDC27, CCDC42, CCDC63, CCDC70, CCDC73, CCDC83, CCER1, CCNB3, CCT8L2, CDC20B, CDKL4, CETN1, CFAP92, CFAP97D1, CIMIP4, CNBD1, CNBD2, COX7B2, CRYGC, CSNK2A2IP, CST8, CST9L, CT45A10, CT47B1, CT55, CTAGE1, CTCFL, CYLC1, CYLC2, DCAF4L2, DCAF8L1, DCAF8L2, DDI1, DDX4, DDX53, DEFB119, DEFB123, DKKL1, DMRTC2, DNAJB8, DPPA2, DYDC1, EFCAB5, EFCAB9, EPPIN, EPPIN-WFDC6, EQTN, ERICH6, ERVW-1, ESX1, EXD1, EZHIP, FAM186A, FAM187B, FAM217A, FAM24A, FAM47B, FAM9A, FANCD2OS, FBXO47, FER1L5, FKBP6, FMR1NB, FOXN4, FOXR1, FOXR2, FSCB, FSCN3, FTMT, GAGE1, GAGE12H, GAGE12J, GAGE2A, GARIN1B, GARIN3, GARIN4, GARIN6, GDPD4, GJA8, GJE1, GK2, GPR156, GSG1, H1-1, H2AC1, H2AC7, H2AP, H2BC1, H3-4, HDGFL1, HMGB4, IL13, IQCF1, IQCF2, IQCF6, IQCM, IRGC, IZUMO2, IZUMO3, KASH5, KCNU1, KCNV2, KCTD19, KIF2B, KIF4B, KRTAP20-4, LELP1, LIN28B, LMNTD1, LRRD1, LRTM3, LUZP4, LYPD4, LYZL1, LYZL2, LYZL4, LYZL6, MAGEA1, MAGEA11, MAGEA12, MAGEA3, MAGEA4, MAGEA6, MAGEB1, MAGEB10, MAGEB3, MAGEB4, MAGEB6, MAGEC2, MBD3L1, MEIG1, MEIOB, MEIOC, MEIOSIN, MGAT4D, MORC1, MROH2B, MS4A5, NAA11, NACA2, NANOS2, NKX2-4, NPAP1, NUP210L, NUTM1, ODF1, ODF4, OOSP2, OPN5, OR10A2, OR10A4, OR13G1, OR14A2, OR14K1, OR1C1, OR1J1, OR2AG1, OR2C3, OR2D2, OR2D3, OR2W1, OR3A2, OR52B6, OR52E4, OR52E5, OR52E8, OR52N2, OR9A2, OTUD6A, PAGE1, PAGE2, PAGE5, PAPOLB, PASD1, PDC, PDHA2, PGBDF, PGK2, PIWIL3, PKD2L2, PNMA6E, POM121L12, POM121L2, POTEC, POTEE, POTEF, POU4F2, POU5F2, PPP1R2C, PPP3R2, PPP4R3C, PRAME, PRDM14, PRDM7, PRDM9, PRKACG, PRM3, PRPS1L1, PRR23B, PRR23C, PRR30, PRSS37, PRSS38, PRSS48, PRSS55, PRSS58, PXT1, RAD21L1, RBM46, RBMXL2, RBMXL3, REC114, REDIC1, RFPL4B, RGPD4, RHOXF2, RNF113B, RNF148, RNF151, RNF17, RPA4, RTL9, SAGE1, SAXO1, SCP2D1, SEPTIN12, SEPTIN14, SEPTIN4, SHCBP1L, SIGLECL1, SLC25A2, SLC25A31, SLC25A52, SLCO6A1, SOHLH2, SPACA1, SPACA7, SPANXB1, SPANXC, SPANXD, SPANXN4, SPATA16, SPATA19, SPATA22, SPATA3, SPATA31D1, SPATA31E1, SPATA31F1, SPATA31F3, SPATS1, SPEM1, SPEM2, SPEM3, SPMAP1, SPMIP3, SPMIP9, SPO11, SPPL2C, SPZ1, SSU72L6, SSX2, SSX3, SSX4B, STARD6, STK31, SUN3, SUN5, SYCP1, TAF1L, TAS2R30, TAS2R39, TAS2R46, TAS2R50, TBC1D21, TCP11, TDRD15, TEDDM1, TEKTL1, TENT5D, TERB1, TEX13A, TEX13C, TEX13D, TEX19, TEX35, TEX36, TEX38, TEX44, TEX46, TEX47, TEX48, TEX50, TEX55, TFDP3, TGIF2LX, TLE7, TMCO2, TMCO5A, TMEM202, TMEM225, TMEM247, TMEM270, TMPRSS12, TNP2, TOPAZ1, TPD52L3, TPTE, TPTE2, TRIM42, TRIML1, TRIML2, TRPC5OS, TSBP1, TSGA13, TSPY10, TSPYL6, TUBA3C, TXNDC2, UBE2L5, UBE2U, UBQLN3, USP26, USP29, VCX2, VCX3A, VCX3B, WDR87, WFDC3, XAGE5, XKR3, ZC3H11D, ZCCHC13, ZIM2, ZIM3, ZNF479, ZNF534, ZNF560, ZNF593, ZNF716, ZNF729, ZNF99, ZNRF4, ZPBP, ZSCAN5B, ZSWIM2
Column: 12915_2020_826_MOESM12_ESM.xlsx-spermatogonial_SC__SSEA4-KIT-GeneSymbol; 12915_2020_826_MOESM11_ESM.xlsx-spermatogonial_SC__SSEA4-KIT-GeneSymbol

Genes (351): ACRV1, ACSBG2, ACTL7A, ACTL7B, ACTL8, ACTL9, ACTRT1, ACTRT2, ADAD1, ADAD2, ADAM20, ADAM29, ADAM30, AKAP4, ANHX, ANKRD60, ANKRD7, ASB17, ASZ1, BEND2, BOD1L2, BOLL, BPIFA3, BRDT, BTG4, C10orf120, C10orf53, C10orf62, C16orf82, C16orf90, C16orf95, C18orf63, C1orf141, C1orf146, C1orf185, C20orf141, C20orf173, C2orf78, C3orf22, C4orf17, C4orf51, C5orf47, C9orf153, CAGE1, CALR3, CATSPER4, CATSPERT, CBLL2, CBY2, CCDC166, CCDC172, CCDC182, CCDC185, CCDC196, CCDC27, CCDC42, CCDC63, CCDC70, CCDC83, CCER1, CCT8L2, CD200R1L, CDRT15L2, CETN1, CFAP92, CFAP97D1, CIMIP4, CNBD1, CNBD2, CNGB3, COX7B2, CPXCR1, CRYGC, CSNK2A2IP, CST8, CT45A10, CT47B1, CT47C1, CT55, CTAGE1, CTAGE6, CXorf51A, CYLC1, CYLC2, DCAF4L2, DDI1, DDX4, DDX53, DKKL1, DMRTC2, DNAJB8, DPEP2NB, DPPA2, DRC11L, DUSP21, DYDC1, EBLN1, EFCAB9, ELOA2, EQTN, ERICH6, ERVW-1, ESX1, ETDB, ETV2, EXD1, EZHIP, FAM170B, FAM186A, FAM187B, FAM217A, FAM24A, FAM47A, FAM47B, FAM47C, FAM9A, FANCD2OS, FBXO24, FBXO47, FBXW10, FKBP6, FMR1NB, FOXL3, FSCB, FSCN3, FTMT, GAGE2A, GALNTL5, GARIN1B, GARIN2, GARIN3, GARIN4, GARIN5B, GARIN6, GJA8, GK2, GLT6D1, GOT1L1, GSC2, GSG1, GSTT4, H1-1, H2AC1, H2AP, H3-4, HDGFL1, HEATR9, HMGB4, IGBP1C, IL13, IQCF1, IQCF2, IQCF3, IQCF6, IQCM, IRGC, IZUMO2, IZUMO3, KASH5, KCNU1, KCNV2, KIF2B, LELP1, LIN28B, LOC101059915, LOC122394732, LRIT1, LRRC72, LRRC74A, LRRD1, LRTM3, LUZP4, LYPD4, LYZL1, LYZL2, LYZL4, LYZL6, MAGEA1, MAGEA11, MAGEA12, MAGEA3, MAGEA4, MAGEA6, MAGEA9, MAGEA9B, MAGEB1, MAGEB16, MAGEB3, MAGEB6, MAGEC2, MBD3L1, MEIOB, MEIOC, MEIOSIN, MORC1, MROH2B, MS4A5, NAA11, NACA2, NANOS2, NKX2-4, NT5C1B, NUP210L, NUTM1, ODF1, OR14A2, OR2H1, OTUD6A, PAGE1, PAGE2, PAGE5, PAPOLB, PASD1, PDHA2, PGBDF, PGK2, PLSCR2, PPP1R2C, PPP3R2, PPP4R3C, PRAME, PRKACG, PRM3, PRPS1L1, PRR23A, PRR23E, PRR30, PRSS37, PRSS54, PRSS55, PRSS58, RAD21L1, RBM46, RBMXL2, REC114, RFPL4B, RGPD4, RHOXF2, RHOXF2B, RIMBP3B, RNF113B, RNF148, RNF151, RNF17, RPA4, SAGE1, SAXO1, SCP2D1, SEL1L2, SEPTIN12, SHCBP1L, SIGLECL1, SLC22A14, SLC25A2, SLC25A31, SLC25A52, SLC35G3, SLCO6A1, SMIM23, SOHLH2, SPACA1, SPACA7, SPAM1, SPANXB1, SPANXD, SPANXN5, SPATA16, SPATA19, SPATA22, SPATA3, SPATA31A1, SPATA31D1, SPATA31E1, SPATA31F1, SPATA31F3, SPATA31G1, SPDYE4, SPEM1, SPEM2, SPEM3, SPMAP1, SPMIP3, SPMIP9, SPPL2C, SPZ1, SSX3, STARD6, STK31, SUN3, SUN5, SYCP1, TBC1D21, TBC1D28, TBC1D3B, TCP11, TEKTL1, TENT5D, TERB1, TEX13C, TEX19, TEX35, TEX36, TEX38, TEX44, TEX46, TEX47, TEX48, TEX50, TEX51, TEX55, TFDP3, TGIF2LX, TLE7, TMCO2, TMCO5A, TMEM202, TMEM225, TMEM247, TMEM270, TMEM95, TMPRSS12, TOPAZ1, TPD52L3, TRIM42, TRIML1, TRIML2, TSBP1, TSGA13, TSPYL6, TSSK1B, TUBA3C, TXNDC2, UBE2L5, UBE2U, UBQLN3, UTF1, VCX, VCX3A, VCX3B, VCY, WDR87, XKR3, ZC3H11D, ZCCHC13, ZNF475, ZNF560, ZNF722, ZNRF4, ZP1, ZPBP, ZSWIM2
Column: 12915_2020_826_MOESM12_ESM.xlsx-undiff_spermatognias-GeneID; 12915_2020_826_MOESM11_ESM.xlsx-undiff_spermatognias-GeneID

Genes (345): ACRV1, ACSBG2, ACTL7A, ACTL7B, ACTL8, ACTL9, ACTRT1, ACTRT2, ADAD1, ADAD2, ADAM20, ADAM29, ADAM30, AKAP4, ANHX, ANKRD60, ANKRD7, ASB17, ASZ1, BEND2, BOD1L2, BOLL, BPIFA3, BRDT, BTG4, C10orf120, C10orf53, C10orf62, C16orf82, C16orf90, C16orf95, C18orf63, C1orf141, C1orf146, C1orf185, C20orf141, C20orf173, C2orf78, C3orf22, C4orf17, C4orf51, C5orf47, C9orf153, CAGE1, CALR3, CATSPER4, CATSPERT, CBLL2, CBY2, CCDC166, CCDC172, CCDC182, CCDC185, CCDC196, CCDC27, CCDC42, CCDC63, CCDC70, CCDC83, CCER1, CCT8L2, CD200R1L, CDRT15L2, CETN1, CFAP92, CFAP97D1, CIMIP4, CNBD1, CNBD2, CNGB3, COX7B2, CPXCR1, CRYGC, CSNK2A2IP, CST8, CT45A10, CT47B1, CT55, CTAGE1, CTAGE6, CXorf51A, CYLC1, CYLC2, DCAF4L2, DDI1, DDX4, DDX53, DKKL1, DMRTC2, DNAJB8, DPPA2, DRC11L, DUSP21, DYDC1, EBLN1, EFCAB9, ELOA2, EQTN, ERICH6, ERVW-1, ESX1, ETDB, ETV2, EXD1, EZHIP, FAM170B, FAM186A, FAM187B, FAM217A, FAM24A, FAM47A, FAM47B, FAM47C, FAM9A, FANCD2OS, FBXO24, FBXO47, FBXW10, FKBP6, FMR1NB, FSCB, FSCN3, FTMT, GAGE2A, GALNTL5, GARIN1B, GARIN2, GARIN3, GARIN4, GARIN5B, GARIN6, GJA8, GK2, GLT6D1, GOT1L1, GSC2, GSG1, GSTT4, H1-1, H2AC1, H2AP, H3-4, HDGFL1, HEATR9, HMGB4, IL13, IQCF1, IQCF2, IQCF3, IQCF6, IQCM, IRGC, IZUMO2, IZUMO3, KASH5, KCNU1, KCNV2, KIF2B, LELP1, LIN28B, LRIT1, LRRC72, LRRC74A, LRRD1, LRTM3, LUZP4, LYPD4, LYZL1, LYZL2, LYZL4, LYZL6, MAGEA1, MAGEA11, MAGEA12, MAGEA3, MAGEA4, MAGEA6, MAGEA9, MAGEA9B, MAGEB1, MAGEB16, MAGEB3, MAGEB6, MAGEC2, MBD3L1, MEIOB, MEIOC, MEIOSIN, MORC1, MROH2B, MS4A5, NAA11, NACA2, NANOS2, NKX2-4, NT5C1B, NUP210L, NUTM1, ODF1, OR14A2, OR2H1, OTUD6A, PAGE1, PAGE2, PAGE5, PAPOLB, PASD1, PDHA2, PGBDF, PGK2, PLSCR2, PPP1R2C, PPP3R2, PPP4R3C, PRAME, PRKACG, PRM3, PRPS1L1, PRR23A, PRR23E, PRR30, PRSS37, PRSS54, PRSS55, PRSS58, RAD21L1, RBM46, RBMXL2, REC114, RFPL4B, RGPD4, RHOXF2, RHOXF2B, RIMBP3B, RNF113B, RNF148, RNF151, RNF17, RPA4, SAGE1, SAXO1, SCP2D1, SEL1L2, SEPTIN12, SEPTIN4, SHCBP1L, SIGLECL1, SLC22A14, SLC25A2, SLC25A31, SLC25A52, SLC35G3, SLCO6A1, SMIM23, SOHLH2, SPACA1, SPACA7, SPAM1, SPANXB1, SPANXD, SPANXN5, SPATA16, SPATA19, SPATA22, SPATA3, SPATA31A1, SPATA31D1, SPATA31E1, SPATA31F1, SPATA31F3, SPATA31G1, SPATS1, SPDYE4, SPEM1, SPEM2, SPEM3, SPMAP1, SPMIP3, SPMIP9, SPPL2C, SPZ1, SSX3, STARD6, STK31, SUN3, SUN5, SYCP1, TBC1D21, TBC1D28, TBC1D3B, TCP11, TEKTL1, TENT5D, TERB1, TEX13C, TEX19, TEX35, TEX36, TEX38, TEX44, TEX46, TEX47, TEX48, TEX50, TEX51, TEX55, TFDP3, TGIF2LX, TLE7, TMCO2, TMCO5A, TMEM202, TMEM225, TMEM247, TMEM270, TMEM95, TMPRSS12, TOPAZ1, TPD52L3, TRIM42, TRIML1, TRIML2, TSBP1, TSGA13, TSPYL6, TSSK1B, TUBA3C, TXNDC2, UBE2L5, UBE2U, UBQLN3, UTF1, VCX, VCX3A, VCX3B, VCY, WDR87, XKR3, ZC3H11D, ZCCHC13, ZNF560, ZNRF4, ZP1, ZPBP, ZSWIM2
Column: 12915_2020_826_MOESM12_ESM.xlsx-undiff_spermatognias-GeneSymbol; 12915_2020_826_MOESM11_ESM.xlsx-undiff_spermatognias-GeneSymbol

Genes (463): ABCC12, ACRV1, ACSBG2, ACTL7A, ACTL7B, ACTL9, ACTRT1, ACTRT2, ADAD1, ADAD2, ADAM18, ADAM2, ADAM20, ADAM29, ADAM30, AKAP4, ANKRD20A1, ANKRD30BL, ANKRD60, ANKRD62, ANKRD7, ASB17, ASZ1, ATXN3L, BARHL2, BEND2, BOD1L2, BOLL, BPIFA3, BRDT, BTBD18, BTG4, C10orf120, C10orf53, C10orf62, C16orf82, C16orf90, C16orf95, C18orf63, C1orf146, C1orf167, C1orf185, C20orf141, C20orf173, C2orf78, C3orf22, C4orf17, C4orf51, C5orf47, C9orf153, C9orf57, CAGE1, CALR3, CATSPER4, CATSPERT, CBLL2, CBY2, CCDC166, CCDC172, CCDC175, CCDC179, CCDC182, CCDC185, CCDC196, CCDC197, CCDC27, CCDC42, CCDC63, CCDC70, CCDC73, CCDC83, CCER1, CCNB3, CCT8L2, CDC20B, CDKL4, CDRT15L2, CETN1, CFAP92, CFAP97D1, CIMAP1A, CIMIP4, CIMIP7, CNBD1, CNBD2, CNGB3, COX7B2, CPA5, CPXCR1, CSNK2A2IP, CST8, CT45A10, CT47B1, CT47C1, CT55, CTAGE1, CTAGE6, CTCFL, CYLC1, CYLC2, DCAF4L2, DCAF8L1, DCAF8L2, DDI1, DDX4, DDX53, DEFB121, DKKL1, DMRTA2, DMRTC2, DNAJB8, DPEP2NB, DPPA2, DRC11L, DUSP21, DYDC1, EBLN1, EFCAB5, EFCAB9, ELOA2, EQTN, ERICH6, ERVW-1, ESX1, ETDB, ETV2, EXD1, EZHIP, FAM170A, FAM170B, FAM186A, FAM187B, FAM217A, FAM24A, FAM47A, FAM47B, FAM47C, FAM9A, FANCD2OS, FBXO24, FBXO47, FBXW10, FER1L5, FEZF1, FKBP6, FMR1NB, FOXL3, FOXN4, FOXR1, FSCB, FSCN3, FTHL17, FTMT, GAGE1, GAGE12H, GAGE12J, GAGE13, GAGE2A, GALNTL5, GARIN1B, GARIN2, GARIN3, GARIN4, GARIN5B, GARIN6, GDPD4, GGTLC2, GJA8, GK2, GLT6D1, GOLGA6C, GOLGA6D, GOLGA6L1, GOLGA6L2, GOLGA6L22, GOLGA6L6, GOLGA8F, GOLGA8G, GOT1L1, GSG1, GSTT4, H1-1, H2AC1, H2AP, H2BC1, H2BW2, H3-4, HDGFL1, HEATR9, HMGB4, IGBP1C, IL13, IL5, IQCF1, IQCF2, IQCF3, IQCF6, IQCM, IRGC, IZUMO2, IZUMO3, KASH5, KCNU1, KCNV2, KCTD19, KIF2B, KIF4B, LELP1, LIN28B, LITAFD, LMNTD1, LOC100288966, LOC101059915, LOC122394732, LRIT1, LRRC72, LRRC74A, LRRD1, LRTM3, LUZP4, LYPD4, LYZL1, LYZL2, LYZL4, LYZL6, MAGEA1, MAGEA10, MAGEA11, MAGEA12, MAGEA3, MAGEA4, MAGEA6, MAGEA8, MAGEA9, MAGEA9B, MAGEB1, MAGEB10, MAGEB17, MAGEB18, MAGEB3, MAGEB6, MAGEB6B, MAGEC2, MBD3L1, MEIG1, MEIOB, MEIOC, MEIOSIN, MGAT4D, MORC1, MROH2B, MS4A5, NAA11, NACA2, NKX2-4, NPAP1, NPIPB8, NT5C1B, NUP210L, NUTM1, NUTM2E, NUTM2F, ODF1, ODF4, OPN5, OR14A2, OR2B6, OR2H1, OR3A2, OTUD6A, PAGE1, PAGE2, PAGE3, PAGE5, PAPOLB, PASD1, PDC, PDHA2, PGBDF, PGK2, PKD2L2, PLSCR2, PMIS2, PNMA6E, POM121L12, POM121L2, POTEB3, POTEC, POTED, POTEE, POTEF, POU4F2, POU5F2, PPP1R2C, PPP3R2, PPP4R3C, PRAME, PRDM7, PRDM9, PRKACG, PRM3, PRPS1L1, PRR23A, PRR23B, PRR23C, PRR30, PRSS37, PRSS38, PRSS48, PRSS54, PRSS55, PRSS58, PXT1, RAD21L1, RBM46, RBMXL2, RBMXL3, REC114, REDIC1, RFPL4B, RGPD1, RGPD4, RGSL1, RHOXF2, RIMBP3B, RNF113B, RNF148, RNF151, RNF17, RPA4, SAGE1, SAXO1, SCP2D1, SEL1L2, SEPTIN12, SHCBP1L, SIGLECL1, SLC22A14, SLC25A2, SLC25A31, SLC25A52, SLC36A3, SLCO6A1, SMIM21, SMIM23, SMIM36, SOHLH2, SPACA1, SPACA7, SPAM1, SPANXB1, SPANXC, SPANXD, SPANXN1, SPANXN4, SPANXN5, SPATA16, SPATA19, SPATA22, SPATA3, SPATA31A1, SPATA31D1, SPATA31D3, SPATA31E1, SPATA31F1, SPATA31F3, SPATA31G1, SPDYE4, SPEM1, SPEM2, SPEM3, SPINT4, SPMAP1, SPMIP3, SPMIP9, SPO11, SPPL2C, SPZ1, SSU72L6, SSX3, STARD6, STK31, SULT6B1, SUN3, SUN5, SYCP1, TAF1L, TBC1D21, TBC1D28, TBC1D3B, TCP11, TDRD15, TEKTL1, TENT5D, TERB1, TEX13A, TEX13C, TEX13D, TEX19, TEX35, TEX36, TEX38, TEX44, TEX46, TEX47, TEX48, TEX50, TEX51, TEX55, TFDP3, TGIF2LX, TGIF2LY, TMCO2, TMCO5A, TMEM202, TMEM225, TMEM247, TMEM270, TMEM95, TMPRSS12, TNP2, TOPAZ1, TP53TG3D, TPD52L3, TPTE2, TRIM42, TRIML1, TRIML2, TSBP1, TSGA13, TSPYL6, TTLL8, TUBA3C, TXNDC2, TXNDC8, UBE2L5, UBE2U, UBQLN3, USP29, USP50, UTF1, VCX, VCX2, VCX3A, VCX3B, VCY, VCY1B, WDR87, WFDC3, XKR3, ZC3H11D, ZCCHC13, ZNF475, ZNF479, ZNF560, ZNF709, ZNF722, ZNF729, ZNF99, ZNRF4, ZP1, ZPBP, ZSWIM2
Column: 12915_2020_826_MOESM12_ESM.xlsx-primary_spermatocytes-GeneID; 12915_2020_826_MOESM11_ESM.xlsx-primary_spermatocytes-GeneID

Genes (455): ABCC12, ACRV1, ACSBG2, ACTL7A, ACTL7B, ACTL9, ACTRT1, ACTRT2, ADAD1, ADAD2, ADAM18, ADAM2, ADAM20, ADAM29, ADAM30, AKAP4, ANKRD20A1, ANKRD30BL, ANKRD60, ANKRD62, ANKRD7, ASB17, ASZ1, ATXN3L, BARHL2, BEND2, BOD1L2, BOLL, BPIFA3, BRDT, BTBD18, BTG4, C10orf120, C10orf53, C10orf62, C16orf82, C16orf90, C16orf95, C18orf63, C1orf146, C1orf167, C1orf185, C20orf141, C20orf173, C2orf78, C3orf22, C4orf17, C4orf51, C5orf47, C9orf153, C9orf57, CAGE1, CALR3, CATSPER4, CATSPERT, CBLL2, CBY2, CCDC166, CCDC172, CCDC175, CCDC179, CCDC182, CCDC185, CCDC196, CCDC197, CCDC27, CCDC42, CCDC63, CCDC70, CCDC73, CCDC83, CCER1, CCNB3, CCT8L2, CDC20B, CDKL4, CDRT15L2, CETN1, CFAP92, CFAP97D1, CIMAP1A, CIMIP4, CIMIP7, CNBD1, CNBD2, CNGB3, COX7B2, CPA5, CPXCR1, CSNK2A2IP, CST8, CT45A10, CT47B1, CT55, CTAGE1, CTAGE6, CTCFL, CYLC1, CYLC2, DCAF4L2, DCAF8L1, DCAF8L2, DDI1, DDX4, DDX53, DEFB121, DKKL1, DMRTA2, DMRTC2, DNAJB8, DPPA2, DRC11L, DUSP21, DYDC1, EBLN1, EFCAB5, EFCAB9, ELOA2, EQTN, ERICH6, ERVW-1, ESX1, ETDB, ETV2, EXD1, EZHIP, FAM170A, FAM170B, FAM186A, FAM187B, FAM217A, FAM24A, FAM47A, FAM47B, FAM47C, FAM9A, FANCD2OS, FBXO24, FBXO47, FBXW10, FER1L5, FEZF1, FKBP6, FMR1NB, FOXN4, FOXR1, FSCB, FSCN3, FTHL17, FTMT, GAGE1, GAGE12H, GAGE12J, GAGE13, GAGE2A, GALNTL5, GARIN1B, GARIN2, GARIN3, GARIN4, GARIN5B, GARIN6, GDPD4, GGTLC2, GJA8, GK2, GLT6D1, GOLGA6C, GOLGA6D, GOLGA6L1, GOLGA6L2, GOLGA6L22, GOLGA6L6, GOLGA8F, GOLGA8G, GOT1L1, GSG1, GSTT4, H1-1, H2AC1, H2AP, H2BC1, H2BW2, H3-4, HDGFL1, HEATR9, HMGB4, IL13, IL5, IQCF1, IQCF2, IQCF3, IQCF6, IQCM, IRGC, IZUMO2, IZUMO3, KASH5, KCNU1, KCNV2, KCTD19, KIF2B, KIF4B, LELP1, LIN28B, LMNTD1, LRIT1, LRRC72, LRRC74A, LRRD1, LRTM3, LUZP4, LYPD4, LYZL1, LYZL2, LYZL4, LYZL6, MAGEA1, MAGEA10, MAGEA11, MAGEA12, MAGEA3, MAGEA4, MAGEA6, MAGEA8, MAGEA9, MAGEA9B, MAGEB1, MAGEB10, MAGEB17, MAGEB18, MAGEB3, MAGEB6, MAGEB6B, MAGEC2, MBD3L1, MEIG1, MEIOB, MEIOC, MEIOSIN, MGAT4D, MORC1, MROH2B, MS4A5, NAA11, NACA2, NKX2-4, NPAP1, NPIPB8, NT5C1B, NUP210L, NUTM1, NUTM2E, NUTM2F, ODF1, ODF4, OPN5, OR14A2, OR2B6, OR2H1, OR3A2, OTUD6A, PAGE1, PAGE2, PAGE3, PAGE5, PAPOLB, PASD1, PDC, PDHA2, PGBDF, PGK2, PKD2L2, PLSCR2, PMIS2, PNMA6E, POM121L12, POM121L2, POTEB3, POTEC, POTED, POTEE, POTEF, POU4F2, POU5F2, PPP1R2C, PPP3R2, PPP4R3C, PRAME, PRDM7, PRDM9, PRKACG, PRM3, PRPS1L1, PRR23A, PRR23B, PRR23C, PRR30, PRSS37, PRSS38, PRSS48, PRSS54, PRSS55, PRSS58, PXT1, RAD21L1, RBM46, RBMXL2, RBMXL3, REC114, REDIC1, RFPL4B, RGPD1, RGPD4, RGSL1, RHOXF2, RIMBP3B, RNF113B, RNF148, RNF151, RNF17, RPA4, SAGE1, SAXO1, SCP2D1, SEL1L2, SEPTIN12, SEPTIN4, SHCBP1L, SIGLECL1, SLC22A14, SLC25A2, SLC25A31, SLC25A52, SLC36A3, SLCO6A1, SMIM21, SMIM23, SMIM36, SOHLH2, SPACA1, SPACA7, SPAM1, SPANXB1, SPANXC, SPANXD, SPANXN1, SPANXN4, SPANXN5, SPATA16, SPATA19, SPATA22, SPATA3, SPATA31A1, SPATA31D1, SPATA31D3, SPATA31E1, SPATA31F1, SPATA31F3, SPATA31G1, SPATS1, SPDYE4, SPEM1, SPEM2, SPEM3, SPINT4, SPMAP1, SPMIP3, SPMIP9, SPO11, SPPL2C, SPZ1, SSU72L6, SSX3, STARD6, STK31, SULT6B1, SUN3, SUN5, SYCP1, TAF1L, TBC1D21, TBC1D28, TBC1D3B, TCP11, TDRD15, TEKTL1, TENT5D, TERB1, TEX13A, TEX13C, TEX13D, TEX19, TEX35, TEX36, TEX38, TEX44, TEX46, TEX47, TEX48, TEX50, TEX51, TEX55, TFDP3, TGIF2LX, TGIF2LY, TMCO2, TMCO5A, TMEM202, TMEM225, TMEM247, TMEM270, TMEM95, TMPRSS12, TNP2, TOPAZ1, TP53TG3D, TPD52L3, TPTE2, TRIM42, TRIML1, TRIML2, TSBP1, TSGA13, TSPYL6, TTLL8, TUBA3C, TXNDC2, TXNDC8, UBE2L5, UBE2U, UBQLN3, USP29, USP50, UTF1, VCX, VCX2, VCX3A, VCX3B, VCY, VCY1B, WDR87, WFDC3, XKR3, ZC3H11D, ZCCHC13, ZNF479, ZNF560, ZNF709, ZNF729, ZNF99, ZNRF4, ZP1, ZPBP, ZSWIM2
Column: 12915_2020_826_MOESM12_ESM.xlsx-primary_spermatocytes-GeneSymbol; 12915_2020_826_MOESM11_ESM.xlsx-primary_spermatocytes-GeneSymbol

Genes (440): ACRV1, ACSBG2, ACTL7A, ACTL7B, ACTL9, ACTRT1, ACTRT2, ADAD1, ADAD2, ADAM18, ADAM2, ADAM20, ADAM29, ADAM30, ADAM7, AKAP4, AKNAD1, ANKRD60, ANKRD7, ASB17, ATXN3L, BOD1L2, BOLL, BPIFA3, BPIFB3, BRDT, BTG4, C10orf120, C10orf53, C10orf62, C16orf82, C16orf90, C16orf95, C19orf67, C1orf141, C1orf167, C1orf185, C20orf141, C20orf173, C2orf78, C3orf22, C4orf17, C4orf51, C5orf47, C8orf74, C9orf153, CAGE1, CALR3, CATSPER4, CATSPERT, CBLL2, CBY2, CCDC166, CCDC172, CCDC179, CCDC182, CCDC185, CCDC196, CCDC197, CCDC27, CCDC42, CCDC63, CCDC70, CCDC83, CCER1, CCN6, CCT8L2, CD200R1L, CDKL4, CDRT15L2, CETN1, CFAP92, CFAP97D1, CIMAP1A, CIMIP4, CIMIP7, CLEC20A, CNBD1, CNBD2, CNGB3, COX7B2, CPA5, CPHXL, CPXCR1, CRISP1, CRYGB, CRYGC, CSNK2A2IP, CST11, CST8, CSTL1, CTAGE1, CTAGE6, CXorf51A, CYLC1, CYLC2, DCAF4L2, DCAF8L2, DDI1, DDX4, DDX53, DEFB121, DEFB134, DKKL1, DMP1, DMRTA2, DMRTC2, DNAJB8, DPEP2NB, DRC11L, DSG4, DUSP21, DYDC1, EBLN1, EFCAB3, EFCAB5, EFCAB9, ELOA2, EQTN, ERICH6, ERVW-1, ETDA, ETDB, ETV2, EXD1, FAM170A, FAM170B, FAM186A, FAM187B, FAM217A, FAM24A, FAM47A, FAM47B, FAM47C, FANCD2OS, FBXO24, FBXW10, FER1L5, FKBP6, FMR1NB, FNDC7, FOXL3, FOXN4, FRG2C, FSCB, FSCN3, FTHL17, FTMT, GALNTL5, GARIN1B, GARIN2, GARIN3, GARIN4, GARIN5B, GARIN6, GGTLC2, GJA8, GK2, GLT6D1, GOLGA6C, GOLGA6D, GOLGA6L1, GOLGA6L2, GOLGA6L22, GOLGA6L6, GOT1L1, GPR156, GPX5, GRXCR2, GSG1, GSTT4, GUCY2F, H1-8, H2AB1, H2AC1, H2AP, H2BC1, H3-4, HDGFL1, HEATR9, HMGB4, HSFX2, IGBP1C, IL13, IQCF1, IQCF2, IQCF3, IQCF6, IQCM, IRGC, IZUMO2, IZUMO3, KASH5, KCNA10, KCNU1, KCNV2, KCTD19, KHDC1L, KIF2B, KIF4B, KRT25, KRT85, KRTAP10-6, KRTAP20-4, KRTAP5-7, LCN1, LELP1, LIN28A, LIN28B, LITAFD, LMNTD1, LOC101059915, LOC122394732, LRIT1, LRRC3C, LRRC72, LRRC74A, LRRD1, LRTM3, LYPD4, LYZL1, LYZL2, LYZL4, LYZL6, MAGEB5, MAGEB6, MBD3L1, MEIG1, MEIOC, MGAT4D, MMP20, MORC1, MROH2B, MROH7, MS4A13, MS4A5, MYO15A, NAA11, NACA2, NBPF6, NKX1-1, NMS, NPIPB8, NT5C1B, NUP210L, NUTM1, NUTM2F, ODF1, ODF4, OPN5, OR10J1, OR14A2, OR2H1, OR2H2, OR52D1, OR5AC2, OR6B2, OR7E24, OR8B2, OR8B3, OR8G5, OTUD6A, P3R3URF, PAGE3, PAPOLB, PATE4, PDHA2, PGBDF, PGK2, PKD2L2, PLSCR2, PMIS2, PPP1R2C, PPP3R2, PRAME, PRAMEF11, PRAMEF2, PRKACG, PRM3, PRPS1L1, PRR30, PRSS37, PRSS54, PRSS55, PRSS58, RAD21L1, RBM46, RBMXL2, REC114, RGPD4, RGSL1, RIMBP3B, RIMBP3C, RNF113B, RNF148, RNF151, RNF17, RSPH10B, RSPH10B2, SATL1, SAXO1, SCGB1D4, SCP2D1, SEL1L2, SEPTIN12, SHCBP1L, SIGLECL1, SIX3, SLC22A14, SLC25A2, SLC25A31, SLC25A52, SLC35G3, SLC35G5, SLC36A3, SLCO6A1, SMIM21, SMIM23, SMIM36, SMIM9, SOHLH2, SPACA1, SPACA7, SPAM1, SPANXA1, SPANXA2, SPANXB1, SPANXC, SPANXD, SPANXN1, SPANXN2, SPANXN4, SPANXN5, SPATA16, SPATA19, SPATA21, SPATA22, SPATA3, SPATA31A1, SPATA31A3, SPATA31A6, SPATA31D1, SPATA31D3, SPATA31D4, SPATA31E1, SPATA31F1, SPATA31F3, SPATA31G1, SPATS1, SPDYE4, SPEM1, SPEM2, SPEM3, SPMAP1, SPMIP3, SPMIP9, SPPL2C, SPZ1, STARD6, STK31, SULT6B1, SUN3, SUN5, SYCP1, TAF1L, TAS1R1, TBC1D21, TBC1D28, TBC1D3B, TBC1D3F, TBC1D3K, TCP11, TDRD15, TEDDM1, TEKTL1, TENT5D, TERB1, TEX13A, TEX35, TEX36, TEX38, TEX44, TEX46, TEX47, TEX48, TEX50, TEX51, TEX55, TGIF2LX, TGIF2LY, TMCO2, TMCO5A, TMEM191C, TMEM202, TMEM225, TMEM247, TMEM270, TMEM95, TMPRSS12, TMPRSS7, TNP2, TPD52L3, TPTE2, TRIM42, TRIML1, TSBP1, TSGA13, TSPYL6, TSSK1B, TTLL8, TUBA3C, TXNDC2, TXNDC8, UBE2L5, UBE2U, UBQLN3, USP29, USP50, VCX, VN1R2, WDR64, WDR87, WFDC11, WFDC3, XKR3, ZC3H11D, ZCCHC13, ZFP42, ZIM2, ZNF475, ZNF479, ZNF560, ZNF679, ZNF705B, ZNF705G, ZNF722, ZNRF4, ZP1, ZPBP, ZSWIM2
Column: 12915_2020_826_MOESM12_ESM.xlsx-spermatids-GeneID; 12915_2020_826_MOESM11_ESM.xlsx-spermatids-GeneID

Paper: PMC7436996 (part 2 of 4)
